Gene lists read by software from the paper's tables and supplementary files (Rummagene). Names were converted to human gene symbols, whatever the organism studied; row order is not kept.

Genes (6): CDV3, NOM1, TDRD3, ZC2HC1A, DDX3Y, DDX3X
Column: gks854.nxml--Gene
Caption: proteome: all highly significant hits (Sigmotif <0.001) occur in messenger RNA (mRNA) translation-related proteins (**Table 2**)  Significant SLiMsearch hits (Sigmotif <0.001) for the YxPPx[ILMVA][KR] regular expressionaeIF2ADDX3XDDX3YTDRD3NOM1CDV3ZC2HC1AeIF3g

Paper: PMC3510515
